Paper: PMC10894237 (part 10 of 23)
Gene lists read by software from the paper's tables and supplementary files (Rummagene). Names were converted to human gene symbols, whatever the organism studied; row order is not kept.

Column: 41467_2024_45902_MOESM10_ESM.xlsx-Tab3_GSEA_GMT_Gene_Set-Unnamed_99
Genes (194): EZR, ZNF281, CAT, FBP2, BCCIP, SLC15A4, SYNCRIP, MSN, IL33, GALNT7, DOCK4, PHLDA2, FOXN2, MYL12A, UAP1, IFI27, EDEM1, INHBB, CCDC87, SEPTIN9, TP53I3, VIPR2, HS6ST1, P2RY2, LRP5, ZNF778, CAV1, CNGB3, SIPA1L1, FOXK1, FGF9, NDN, SALL2, INSIG1, LPAR1, CITED1, TXNDC2, SLC1A2, SIRT2, CDK2, ETFA, RBBP6, PRPF8, CPLANE1, MARK1, IGF1R, ODC1, DNAJC6, STAT3, NOP53, PXDN, DUSP6, ZNF366, TPR, STX12, PRPF4, CARD14, TNXB, DDIT4, KLHL24, ALDH1A3, FAAP24, COL24A1, POLR2L, PRPF38B, BRIX1, HMG20B, ATP6V0B, KRT32, SLC6A20, EDNRA, EIF5A2, HSPA4, PXK, GAS1, HES7, KRTCAP2, CDCA3, SMYD5, H2BC5, LHPP, MIB1, RNMT, RBM3, TRIP13, LRRC47, CLEC6A, ATP12A, SCARA5, KDR, NOL8, YRDC, YES1, MTCH2, WIPI1, PRKAR1B, RNF157, CGRRF1, IDS, OGT, HIC2, STK39, SOD2, ATP5F1C, NPFFR1, SGCD, EPHB1, GSN, NASP, COX5A, NDUFA10, FKBP1B, ITGB4, SLC2A1, LMO2, GLP2R, ITFG2, DENND2A, KLF2, CUTC, ODF2L, CD82, MAP3K5, BRPF3, HR, TM4SF1, NOP2, NR4A2, PSPH, COQ4, MATN2, PPP1R13B, SPCS2, TRPM1, CSPG5, DOCK7, TLE1, U2AF1, GUK1, MLLT10, RPN2, FAM89A, SLC30A5, LRRFIP2, FOXC1, COTL1, DUT, PODXL, ACY1, MAOA, FOSL1, DLGAP4, SPAG4, CCNA2, CYP20A1, RPL6, TRPS1, ITGA6, E2F8, SGPP2, PARP3, TAX1BP3, DTWD1, TKTL1, MT1F, PTPN11, FUT1, KLK8, CCT8L2, PNRC1, YWHAB, ARHGAP11A, KCNK2, MYT1, BRCA1, COL8A1, YPEL5, GPHA2, PIN1, COL3A1, CTSV, H2AC6, E2F3, LCT, GTPBP4, MRPS12, GADD45B, IFIT2, PRUNE2, KIF5B, MPL, ADH6, SETDB1, FAM114A1

Column: 41467_2024_45902_MOESM10_ESM.xlsx-Tab3_GSEA_GMT_Gene_Set-Unnamed_100
Genes (193): UBE2L6, TRIM38, SLC25A31, TYR, KDM1A, SLC4A4, SGCD, DOCK10, ECT2, PHYKPL, NR4A2, PPP2R5C, CASKIN1, PSMD11, PPFIBP1, POFUT4, NAA10, DEF6, RBM38, CALCRL, GRHL3, XPO1, MTREX, IDH2, ANGPTL3, HP1BP3, RCN2, RNGTT, JUN, TP53, MAP3K10, GAB2, GNG4, DIO2, ALK, BCL2, GPR180, KIT, PCOLCE2, BCAM, MORC2, TIMM9, NEK8, CORO1C, SAA1, PDC, ATF3, ATP6V1D, PHLDA3, FGFR2, DZIP3, DSN1, NSMCE4A, ZNF821, OLFM1, TWF1, MAPKAP1, MMP8, PFKFB3, FBP1, COQ9, MLLT3, GADD45G, ATP6V1G2, GRK2, ADGRF3, PTER, TOR1AIP2, PDCD5, PXDC1, ZDHHC6, LSM3, RXRG, CSE1L, EIF4EBP1, H2AX, IFI30, COL4A6, DMD, DDB2, STYK1, PRF1, RORC, CCL26, B3GNT3, ATP5MF, EDN1, HELZ, ATP6V0C, CLRN1, CDC42SE2, HDAC2, TMEM245, FHL2, RRAGD, KATNA1, MRPS31, HMOX1, S100A10, SPEM2, FERMT1, CHRNA3, ACSL1, ZNF600, CPAP, FOXN3, GBA2, REEP3, PPP1R9A, UBE2I, MYBL1, GTF2H4, SDF4, CCDC18, ESPNL, ANKZF1, MAP2K6, CPSF7, PRUNE1, CLIC4, SEC62, GSN, CHD7, PPARD, KLF4, MYB, ITSN1, SLC16A10, BRD2, GLCCI1, HIVEP3, ITGA9, PIP5K1A, SNX10, NDNF, FOXD2, DYNC2H1, PBX3, FGF8, CYP39A1, XBP1, DNAH11, NETO2, PIMREG, TNFRSF1A, PPP2R1A, ZNF280D, TACC3, PTPN22, CACNA2D2, HSPA1A, PDP1, PGM3, PBRM1, LAP3, KCTD4, GINS2, SCAMP1, PDE1C, MSL1, SNRNP70, SLC4A10, MTCL1, IRS2, MAD2L1, TMEM234, EFHD1, BTN2A2, CDKN1A, GALNT7, SSTR1, ITLN1, LUC7L2, CES4A, RPS2, HINT3, NYNRIN, HDAC9, TIPIN, SVIP, TLX2, MYO18A, CD200R1L, BMF, TGFB2, MSH6, TALDO1, DPYSL3, ROS1, HSPA4L, SCG5, COX10, TSN

Column: 41467_2024_45902_MOESM10_ESM.xlsx-Tab3_GSEA_GMT_Gene_Set-Unnamed_101
Genes (189): EBF1, ZNF678, GPR137B, CDCP2, OVOL2, ANTXR2, HAUS8, HES2, KCNQ2, METTL1, WWC3, HBZ, CLEC4M, GEMIN4, NACA, MFGE8, TMEM259, GSN, CA6, GSTO1, ZPR1, ADRM1, NOX1, RHOBTB1, RGCC, TYRP1, PEG3, ITPR1, PANK4, ALG10, ZBTB38, IGF2, CALM1, WIPF2, SFPQ, KLHL23, NAE1, TAF11, RANBP2, TARDBP, NCOR2, CDCA7L, EGR2, MPP1, H2AC4, ANP32E, SERPINE2, LSM2, CDH1, ICAM5, DDX18, GAA, SLC6A8, BCL2L1, EDC3, BAG1, UBE2E1, RGS16, EREG, GOLGB1, ADAMTS5, SF3B4, IQGAP2, LMTK3, COX11, CCDC171, KDM4B, CASC3, HSPA6, NOL8, COL5A1, AP2B1, PPP3CA, SH2D1A, TACSTD2, SCLT1, ANKRD10, DENND1A, VIM, UBA52, MOV10, ZFAND2A, RPP25, ISM2, NR4A3, FRS2, FUCA1, MEF2C, NDUFB3, TMEM183A, CCL5, PLAG1, NUMA1, CHD2, MYLIP, GPT2, KLHL40, EDN1, MIX23, POLR3K, SORBS1, ZMYND15, PALM2AKAP2, H2BC3, DNAJC30, FBXL2, SRRM4, PCLAF, RPS3, GALT, PTPN21, ERI2, ATP6V0D1, MET, RTN4R, RPL30, KIF18B, CNTROB, TNS3, CCDC6, PABPN1, MITF, CASP10, ALDH1A3, SDHB, DDIT4, RPL3L, IDH3A, ADGRE3, TES, LATS1, MELK, DPYD, VPS13A, EMP1, ADGRG1, PIGA, CSTB, ECHS1, CYP20A1, GAS2L3, IKBIP, SERPINH1, RAD51, CNBD1, GNA12, AP1B1, TNIK, HACL2, EFHD2, MAP3K7, KIF5B, CEBPG, CDKN1C, RNPC3, OSGIN1, PREPL, EHHADH, MED13L, AFP, MPZL2, PSMA1, RNFT2, NPTXR, LCK, DSTN, DBN1, TUBD1, PTMA, LHX9, SP1, TADA2A, CCNH, PDGFB, KAZALD1, VDAC3, HNRNPH2, GPR50, YPEL5, MCUB, CD164, RORA, SCYL1, FOXO1, COPB2, CA12, PEAK1, HNRNPA3, MARCKS

Column: 41467_2024_45902_MOESM10_ESM.xlsx-Tab3_GSEA_GMT_Gene_Set-Unnamed_102
Genes (187): JAG2, ENTPD1, UBALD2, GLRA2, PTPRF, FOSL1, KATNIP, MYBL1, PTPN6, COX15, EPHA4, CLDN14, GINS1, SLC39A6, ATP6V1A, TAB3, LAMA2, SEC14L1, ACKR1, CDC25B, SMC4, MARCKSL1, GPC1, FCGRT, UBE2G1, DSCAM, RPS6KA3, DVL1, CYP2S1, POPDC3, HES6, GRIK2, PTGER4, AKT1, EGR2, LCP1, ELOF1, BICDL1, SYT12, LMO4, GPR143, PCSK1, MAST4, CCDC85C, FLII, DUSP1, COQ8B, DBF4B, SHISA3, SPAG7, DLX5, SOCS1, GRAMD1B, ACBD7, RGS1, STXBP3, KRT7, UGP2, LIG3, S100A8, RAB4A, FDX1, VIM, ADD2, KLHL36, F2R, GRB2, ZZZ3, EEF1A1, VIPR1, ITGA4, PDZK1, IL6R, ALDH1A3, ZNF133, CELA3B, BCLAF1, SLC30A3, TIMM8B, KYNU, HIP1R, GNA11, PCSK6, EFTUD2, SORBS2, SHARPIN, DCP1A, FAM117A, HOXC13, ATP8B4, AFF3, P3H2, CEP95, COL5A2, PIGC, GTSE1, DUOXA1, KIAA1586, PTPRT, PANK1, CA2, A2M, KLHDC9, HSPA9, TUG1, MAP7D3, NXF1, ACSL1, LRP11, RPS3A, CCNT1, SRY, VBP1, PPIH, NIPAL3, B4GALT1, SF3A2, CALM2, EIF4G2, GDF15, KLF7, CCNG2, ITGB8, RAB3A, EP400, CPS1, PSMA2, EED, CEP126, CCN1, NRARP, DNTTIP1, BICD2, ZNF483, SERPINF1, FBXO27, ACVR2A, MRPL55, DNAJB9, SMOX, CDX2, PDGFRB, JRK, TM7SF2, GSTO1, LATS2, NCDN, TULP2, FAS, SEMA3B, MORC3, FRMD4A, RALGPS1, ANLN, ACOT11, NPY, KCNB1, ME3, PCBD1, USP48, CYP24A1, MDM4, CNGB3, HBB, BRD3, TMEM119, MRPS12, TPX2, RIPOR2, GNG12, TAGLN, CELSR1, E2F7, CEMIP, RHOBTB3, YRDC, SEC61A1, SORD, DDX42, TMPO, GPSM1, AIFM1, GAS1, ETV5, FLAD1, KRT18, PTP4A1

Column: 41467_2024_45902_MOESM10_ESM.xlsx-Tab3_GSEA_GMT_Gene_Set-Unnamed_103
Genes (181): FGF2, CLCF1, ADGRE2, PBRM1, GPSM1, SLC25A19, ENTPD6, PLAAT3, RND2, TIMP2, KCNE5, GSTA3, COL1A1, LIMK1, ZMYM5, NRG1, P3H3, EIF4ENIF1, PDGFRL, BMP4, RBM47, TOP2A, ABCC4, EEF1A2, RPL9, MEX3D, DPP7, COL11A1, ZNF140, FEZF1, ENPP2, HS2ST1, ANLN, KCNK4, CCL5, STX6, CCP110, LMNB1, OGFR, RPS15, PIGF, PSMA3, LATS2, SEC14L1, PSMB5, NCOR1, IFIT1, H2AJ, PCDH7, ARPP19, ATP6AP1, PSMD9, PML, HBD, TOPBP1, TFCP2L1, ZDHHC14, H1-0, IL11, AMZ2, ARHGAP26, ABAT, PDGFA, UQCRC2, TOMM5, GATAD2A, HSPB1, IKBIP, CAT, IL1R1, FGF23, COL6A1, ACTL8, CCL2, TMT1A, LPAR2, EGLN3, NCKAP5L, EFNA3, NGF, EPB41L3, SRGAP2C, SEMA3F, TRPM4, CACYBP, GRB10, CP, CHAF1A, DOCK4, MXD3, TUBA4A, KITLG, NTNG1, SYNJ2, COX4I1, LYPLA1, PSMA6, EBP, SORBS2, WDR4, IL1R2, DPY19L4, CDX4, SLC24A1, SIX6, KIF14, POLA2, GRB2, CNPY1, DDX3X, CENPL, NCAPG2, TM4SF20, GPR21, NAPRT, ARPC4, HTATIP2, SRSF1, BMPR1B, PFDN4, VAT1, FAR2, SEMA3D, EIF2B5, KIF3C, CCDC78, PIDD1, NDN, CTPS1, SERTAD4, CDK8, ATP6V1B2, IFNGR2, PRP4K, DAZL, LNP1, USP43, HMOX1, E2F5, RGCC, KRABD3, BTNL9, CHCHD10, CHST11, PKP2, APAF1, RPS4X, MAT2A, TNNT2, TCL1A, ICAM2, TGFB2, ZFPL1, RPL37, CCNT2, SERPINB1, EEF2, MCL1, GSTT2, CHST2, PA2G4, JCHAIN, UGT2B7, UBA1, MSX1, MORN1, TRAF4, DPYSL4, SMC1A, ZEB2, ADAMTS15, CAPN6, MIF, JAK1, FRMD6, ALG14, SLC5A5, ABI3BP, HSPB7, BCS1L, CD44

Column: 41467_2024_45902_MOESM10_ESM.xlsx-Tab3_GSEA_GMT_Gene_Set-Unnamed_104
Genes (182): CENPM, APC2, MAP7, SOWAHC, RPS6KA5, MT1M, ITGB2, CARD10, NTRK1, KCTD15, PIGH, ZNF333, ADRA1A, RRM2, SF3B5, ECI2, PTBP3, LHX9, EIF3B, PTPRO, PTBP2, KCNH5, CCL18, RC3H2, HRAS, PLEKHA7, EFHD2, ABCB6, ELP2, CTNNA1, CALM1, GAD2, HSPB8, SCG5, EEF1D, NEU1, FLT1, GRAMD1A, HOXA5, ARMC8, SOX6, CXCL14, TRIP13, NKX3-2, SLC7A5, EPX, RNF114, H2BC12, DPYSL3, CDR2, TTF2, DRAM1, CDH4, CPNE2, ARL6IP1, DPY19L4, CD36, GINS3, CA5A, MSH3, ZNF98, CRLF1, GSTM4, NSD2, DAB2, TIMM13, BRCA2, ZFYVE16, MFAP4, PTGR1, FKBP4, CA3, BAX, FAM163A, PTPRN, C5, FEN1, FSTL1, GSK3B, CLTCL1, ATP6V1C1, SST, SLU7, CNBP, SGSM3, ISCA1, ENPEP, LIMK2, CDK14, DSPP, KIF18B, NOL6, CCND3, JAK2, EIF3D, ORAI3, RAI14, COX5B, MCAM, RELA, ELK3, NCOA3, TOP3A, TBX6, RPS4Y1, CALM3, CXXC5, ROS1, NFE2L1, MPL, NR4A2, CTDP1, PSMA6, CSE1L, LIF, PDGFB, SPP1, GATM, DNER, SEMA7A, MYH8, NAA38, ENPP2, CEBPZ, SHROOM2, NAV2, KRT7, TPR, PRSS3, SEPTIN6, EDN3, NTNG1, BHLHE40, RBL1, ARHGAP21, NASP, PCOLCE2, ICAM2, LHX6, FKBP1B, NSUN3, IMP3, MAP4, HTATIP2, ITIH3, COL6A2, CXCR4, GSTM3, GLE1, PER3, PPP1R3C, CDY1, DSN1, ADI1, NUDT11, SORBS2, PHB1, KRTAP1-5, BDP1, LGALS8, CLSPN, KCNJ9, SOX1, NCSTN, TPP1, MATR3, TROAP, TSHR, DYRK2, PHF20, PCDH17, CAP1, SQSTM1, LAMB3, FUCA1, PBK, DHX29, CNTNAP5, HSPA4L, TDRD12, NUP58, PANK2

Column: 41467_2024_45902_MOESM10_ESM.xlsx-Tab3_GSEA_GMT_Gene_Set-Unnamed_105
Genes (184): ERMN, REC8, TEAD4, CCNDBP1, EIF3J, EGF, RNF146, PAX2, FOXQ1, NID2, HSD17B14, KDELR3, KCNK16, DPYSL4, RDH11, GLYR1, RBPJ, TCAP, HSPA1A, CFB, PTBP3, CYTIP, BTG3, RAB23, CTDSP1, SLC25A45, P4HA1, PTGFRN, ERF, FHL1, TMEM128, SLIT3, PACRGL, EPM2A, SRSF11, CAPN5, RAP1GAP, EPHB2, EFHD2, LMTK2, MCM7, ADH1B, DNAI1, SPR, UCK2, MRPS15, HYAL3, ZNF24, BECN1, COL6A3, ALDH1A3, DCC, CTCF, SPIN2A, PHLDA1, OR7A10, COL20A1, GPX8, MMD, MCM6, PLEKHF1, KLHL29, PDZK1IP1, PHF5A, TSPAN13, LAMA4, ERCC4, ZNF442, TRIM6, GBP4, IDE, H2AX, RTL6, MYRF, PDGFRB, NOP16, SDC2, BST2, ZNF707, NECAB3, AHNAK2, HSPBAP1, PLAC9, CCNC, H2BC12, G6PC3, MMP2, SCYL2, CDK18, SPCS1, PHACTR4, DCUN1D5, STRADA, CYP26B1, RFPL2, RPL18, ACACA, PSRC1, GUK1, COXFA4, NR2F2, SMG7, MPPED2, KLK10, PIK3C3, PRKCA, NR2C1, MSC, SLC75A1, HBP1, EPS15, CAMK4, NSRP1, CDY1B, FAH, SPSB4, MAPKAPK3, MLANA, HRG, PLAUR, TP63, COL3A1, IFRD1, CLIP1, ENPP1, A1BG, BAZ2A, SLC6A8, CENPA, UTP25, DTX3L, IL1R1, PRSS2, ZNF57, PAX4, TRIM13, PSMB2, PPDPF, PXDN, SYCP2, BUD31, ATP6V1D, CABLES1, CALM2, AKAP13, CPEB4, ZNF367, USP13, COX6B1, DUSP4, NUPR1, NDUFB4, STAT2, TMEM53, SPINK1, MAPK13, LIF, RPS5, LEF1, NOLC1, SUCLG2, SEPTIN4, DHPS, CDK2, MCM3, DYRK4, NCAN, UQCRQ, LAMC2, GTSF1, WT1, NCF2, BNIP2, AK4, PHIP, WEE1, TUBGCP6, DCBLD2, HEATR6, CD53, COPZ2, NUF2, PHF14, PKD1

Column: 41467_2024_45902_MOESM10_ESM.xlsx-Tab3_GSEA_GMT_Gene_Set-Unnamed_106
Genes (179): MARK2, ZNF160, CLCN4, CPSF1, MCM5, NIBAN1, PAX2, H4C3, MCAM, S100P, COX7B2, ERCC6L, PSME4, IFRD1, WRAP73, SLC26A1, MYF6, C4BPA, CXADR, LINS1, SMTNL2, COX17, TALDO1, EIF1, LTK, SPTAN1, CYFIP2, IL32, GADD45B, RGS17, STK39, GXYLT1, DLGAP5, TAGLN, ST6GAL1, IDI1, LRRC37A2, OLFM1, RARA, KCNN2, PI4K2B, CBL, NR5A2, CTSV, CAVIN2, WWP2, DHX38, SMAD2, PHF5A, CDY2A, SPIN4, LGMN, GTSF1L, MAX, PRSS3, HLA-DOA, COL8A1, SEC24D, ID2, TARDBP, NBPF14, PARPBP, SLC1A4, RHOU, CD320, SMOX, LIMA1, EGR1, SRSF9, MT1X, GFPT1, LPP, RLIM, ASAP1, NAB2, PMM2, RRP9, NDUFAF4, RHOQ, CA6, GATAD2A, DTYMK, ZNF74, EGLN1, DNAJA4, CSTA, NEXN, ITGA6, MNX1, DLAT, KDELR3, GAB2, TAF8, ANO1, TUBB4B, PMM1, RGCC, CEBPA, SLBP, TM4SF1, BTC, CCND3, RIN3, HBD, ZIM2, GRHL2, TIAM1, H2BC14, MSH5, HMOX1, ST7, C4BPB, HSPA1B, DDAH2, CASQ1, CASP9, ABCA5, FRMD3, GPCPD1, CHRNA1, ING4, GATA1, CNNM1, ABCB7, HSPA13, KCNIP1, ADM, PSMB3, LAMA1, NDRG2, MT1A, SPINK5, ENTPD3, KCNJ10, NCAPD3, DDX52, HMBS, CALM3, USP15, HSF4, NDUFS6, ITGB8, C1QTNF12, MYOM2, PTPN14, NCOA3, ERP27, NUDT9, GUSB, RELA, SOCS2, VCL, EIF6, MAPK6, MEGF9, CCNL2, RPS6, AUTS2, DUS2, ATP6V1E1, PUDP, WDR49, JAK1, GHITM, NEIL3, CHCHD7, PECR, AKR1C2, BET1, TNFRSF10C, GARRE1, MKI67, KNL1, NACAD, MDM2, ALPP, MAFF, DDX18, CLINT1

Column: 41467_2024_45902_MOESM10_ESM.xlsx-Tab3_GSEA_GMT_Gene_Set-Unnamed_107
Genes (184): CLDN7, RAD51, NELL1, STON1, RBM8A, ATP6V0A1, IL11, ARHGAP32, NEGR1, XDH, SAP30L, TGFBR1, ERRFI1, AP4B1, CPSF2, ICAM4, IFI30, TNFRSF10B, SAMD9, KIF23, STYX, AP3B2, ATP5PF, NFKB1, THBS1, CPSF4, PHIP, CACNA2D3, CASP6, ST3GAL1, YRDC, ADGRL1, PAK4, SUMO1, CRNN, NPC2, RUFY1, STX3, HSPA1L, PSMC1, CRIP2, ABT1, SPANXB1, PSORS1C1, KCNN3, IFIT3, OLR1, BIRC5, PMM2, PMEPA1, SKAP2, PLAG1, CDKN3, RIPK4, DDB2, PPP1R15A, APOC2, OSGIN2, CLEC2B, CCKAR, KYNU, TIMM44, TMC3, CAD, H6PD, GEMIN5, GNL3, COLEC12, HIVEP3, CDC6, AKT1S1, PALLD, DTNA, FZD10, PPP1R3C, ALDH3B1, TNFRSF17, RPS21, FAT1, OR52W1, RGS16, OXSM, LRCH4, VPS36, AHCYL1, CDH1, HERPUD1, FIGN, RND1, TOMM40, ANGPTL4, IGSF9B, MEX3D, DDAH1, RIC8B, ABCA5, PHLDB2, TSEN34, MCM8, SENP7, TEX15, KAT8, UBA1, GBE1, P2RX5, KMT5A, CDY2B, MCM7, RGS10, PDSS1, RMND5A, OLFML2A, CTTN, DLK2, ERAL1, G3BP1, SRSF10, PRR5L, EGFL6, MLLT3, CALR, TGFBI, F3, CHEK2, NOA1, ARMC9, KLF5, TOX3, UTP25, CD14, AGFG1, AUNIP, TCF7L1, SPRY2, LYN, AVL9, CD200, SIRPB2, HSPBP1, DCTPP1, EHHADH, VEGFA, CD24, RAB8B, NKAIN1, KCTD3, RAB5C, VDAC1, COX6A1, PPFIBP1, DPYSL4, SERPINB2, CENPK, TFF3, EGR1, PDE6G, EPHA3, NSD2, TM7SF3, SLC16A2, LAS1L, PLBD1, TUBD1, CCNG2, GDF6, ATP6V1F, ARHGAP1, CUEDC2, HBEGF, CAPN7, IL18, KIF13B, CLEC4E, GEM, IFRD1, NOLC1, PRPF4, ZNF43, CYP4B1, SMS, GYPC, CAVIN1, RPS7, DYNC1I1

Column: 41467_2024_45902_MOESM10_ESM.xlsx-Tab3_GSEA_GMT_Gene_Set-Unnamed_108
Genes (172): SPINK2, MAP2K1, MOCOS, OSBPL1A, GSC2, PUM3, TRAF4, EPHA4, MKNK1, DVL3, HSPA2, ERCC6L, FLNA, TRAIP, G0S2, CD47, APP, AP1S1, SPART, FBXO40, SRSF6, TEX14, OSGIN1, CCDC90B, MED1, DPM3, AMER2, GORASP2, CPA3, HEY1, ROR1, SIM2, ATAD2, KIF5C, VEGFA, BUB1B, HSPE1, XRCC5, NFKB2, ATP6V1G1, RLF, SLC38A1, SLC6A6, PDE4D, FABP6, PSMC2, CCNF, SATB1, CLPS, PDS5A, ZDHHC5, SCG5, CEACAM7, SRPRB, EXOSC8, TRO, UBE2D3, NRP1, IL15, AHNAK, TARDBP, LETMD1, UQCRH, SLC38A4, CBY1, CANT1, ERRFI1, ZXDB, CXCL1, BCL7B, ARFIP2, KIR2DL4, PARVA, HSD17B1, MXD1, NMRK2, INTS3, MAD2L1, NR1I2, PITX2, NUSAP1, GEMIN5, INSIG2, PDLIM7, SRSF11, HHIPL2, GJA3, POLG, HEBP2, RPS8, CASP6, RND2, EGFR, DDR2, FAS, CMC4, THBS1, HSPB3, SLC25A13, TSHZ1, SLC39A4, RBFOX2, BCKDK, ATP5MG, IRF9, LYPLAL1, SENP6, SLC2A3, SPANXB1, MCM4, STK39, EFHC1, NFATC4, HDDC3, SERTAD2, TYMS, LONP1, CRX, ADORA2B, MRPL22, CPSF3, ADAMTS5, CDH19, DYNLRB1, NENF, SLC29A4, SLC6A2, PTK2, ABCE1, GABBR2, RPS7, TF, VSTM4, LRFN3, CXCL12, MZF1, RASL10A, LTBP4, PRR16, PSORS1C1, MFHAS1, PTPRR, LAMP1, PARPBP, VLDLR, ICAM5, RUNDC3A, PDE6H, IFITM1, EXOC3, SKIC3, IDH2, WDR90, RPL22, MYOF, TRIO, COL8A2, EIF1AX, CD69, TRIM29, HRCT1, NOS3, GSPT1, YEATS2, INPPL1, BLM, SPC25, LEF1, FSCN1, ETAA1, NAMPT, RAG2

Column: 41467_2024_45902_MOESM10_ESM.xlsx-Tab3_GSEA_GMT_Gene_Set-Unnamed_109
Genes (174): RARS1, MTMR12, EIF3A, PAX6, IRS1, FAS, SETDB1, E2F3, INTS6, KNTC1, TRAFD1, MIEN1, RBBP8, THUMPD3, GPC6, ADM, RRAS2, IRF2BP2, MNT, FBLIM1, HDHD3, RARRES1, LRIG3, PPME1, CDH13, ASS1, PTGER4, ERLIN1, CRCT1, FANCE, CLEC7A, STMN3, GRK3, E2F6, NFKBIA, AK1, CXCL2, ATP6V1H, MYF6, BARD1, ATXN1, GPR132, CPA4, VCAM1, SCNN1G, NFYA, MAP2K3, CCR8, RYK, TUBB2A, C22orf39, TOM1L2, CD59, ITGA7, OPLAH, SPINK1, NT5DC2, NT5C3A, RNF121, DENND4C, BMS1, BTG1, ESR1, DTNA, MTUS1, AFF3, PSME3, LDAF1, ADD1, NANOS1, CASP8, EBF1, GSTZ1, MAP3K10, DYNLRB2, IL6R, ATP5PF, ENTPD7, MYO9B, PIR, TMEM255A, PSMC4, METAP2, TRA2B, SPRED2, EFS, CTNNA1, LRFN3, ZNF556, MET, EPHB1, RAD54L, MED14, GGNBP2, CRYGB, PPIA, BCAP31, SYNE2, LDLRAD4, ETV6, PLK3, OGT, ARPC1B, PSMD14, BUD23, NREP, CSRNP2, HNRNPA0, RIMKLB, MYH13, SNRPA, CCL20, SLC16A4, RHOJ, HSPA6, PEA15, CBL, NME4, PBX3, PHB2, LARP1, IFIT2, NID1, HNRNPA2B1, PNN, HINT3, MAN1A1, PDLIM7, RAB3GAP2, LY6E, BEX1, CDH3, PTPN7, ROR1, IFITM1, NONO, GRN, TOX3, ST6GAL1, GSE1, CDC25A, CEBPB, CPSF4, PPIF, CHD1L, EXO1, CMBL, EFTUD2, HS3ST1, LTAP1, TRMT2A, CSHL1, IGSF3, GLG1, SCAF8, CCDC3, FADS1, CELA2A, FBN2, RPS9, METTL5, LRRC40, GALNT10, TSPAN12, PIGG, KMT5A, FAM110B, KRT17, QRICH1, HECW2, HMMR, RBM19, CD44, FBXO45

Column: 41467_2024_45902_MOESM10_ESM.xlsx-Tab3_GSEA_GMT_Gene_Set-Unnamed_110
Genes (183): ZNF565, DCTPP1, RIMS1, CELA2B, HLX, DTX4, SH3GL3, MALL, EPSTI1, TK1, DDIT3, IL1RN, NFKBIE, TTLL4, RRAS2, BRSK2, CAPN3, PCDH1, LBH, CCDC85C, DECR1, NCOA4, CBS, SUGP2, CELF2, CSNK1G1, CXCL2, ELAPOR1, SDF2L1, COMMD10, CDH23, PKM, RARRES2, GCSAM, CSGALNACT1, SKP2, CAVIN1, GRK6, H3C12, SERPINF1, NDE1, NXT1, RBM8A, ATP5PO, CLSTN3, HSPA8, GMPPA, ARG1, MYBL2, LAGE3, NCAPG, FUS, IRAG1, IL7R, GPC4, IGFBP2, CFAP65, ATXN1, SPAG9, CHIC1, STAG3, PDE4D, CSH1, SCRN3, ERLIN2, PCSK1, ZWINT, SMARCB1, SPINK5, MED20, VCL, SMC2, ATR, YWHAH, TAGLN, WDR75, SLC6A15, EYA3, PDZD8, ERO1A, ADD3, IRF7, IFT81, SRP9, LPXN, CASP4, CTBS, EXOSC4, SLC22A23, TDO2, NHEJ1, MCL1, ALK, STAT3, PPP1R3D, LRP12, IL18BP, EPHB2, ZCCHC7, ETS2, FOXC1, FRS2, CD82, BNIP1, ZNF516, RBM5, EPHX2, INPP5D, CELA3A, PTK2B, KMT5A, TMEM255A, JMJD1C, COL4A5, FUCA1, SLC35A5, STXBP2, MPDZ, FGF18, MAGEL2, TNC, ZBTB38, SDC1, POSTN, LTBP3, OLFML3, SERPINB3, GCLM, CPE, SMAD3, DNAJC3, ETF1, CDK18, RMC1, DNMT3L, HINT3, HES5, RCAN1, ZCCHC14, OSGIN1, DDB1, SMAD5, CRNKL1, E2F2, ATAD3A, LRRC20, MAP2K6, HLA-DQB1, VIL1, SNRNP40, MAGEA4, WIPI1, GRM1, TP53INP1, DNAJC5, TNFRSF19, MT1B, BLZF1, RPS3, MXI1, MTHFD1, IL17RD, ZNF32, PSMD1, POGZ, RPS10, SCN9A, TNNT3, FAM111A, SAMD9L, CBFB, BNC2, TOB1, CROT, PIGX, NMT2, HOOK3, GPSM2, AGL, FTCD, JOSD1, CACNG2, EIF2S1

Column: 41467_2024_45902_MOESM10_ESM.xlsx-Tab3_GSEA_GMT_Gene_Set-Unnamed_111
Genes (180): VEGFA, UBE2K, HSPB8, ING4, MICAL3, RETN, CASP2, RRM2, CCDC191, VWA5A, PAWR, HS1BP3, MFAP5, MYB, CAVIN2, CSE1L, ALDH1A3, LRRC42, VCAN, IL17A, RNF43, SCG2, UBB, ILF3, NBPF10, SMTN, NUP43, FAM120B, CDK2, EEF1A1, JPH1, SNRPD3, FGD2, PLAUR, ATRIP, TPM1, LRRC61, CDO1, EVI2A, MAP2K7, MED23, LRRFIP1, RBFOX2, GFRA2, DDX23, NIPBL, ANKRA2, OSR1, BOD1L1, ALKAL1, NFX1, GNAI1, STEAP1, GPR4, ADD2, CPED1, ITGA7, SRSF7, GDPD5, ELMO1, ZFP36L1, PIGM, CHM, CSHL1, NOC2L, PDLIM1, KDM4B, SELENOS, JUNB, GLB1, CACNA1G, HSPB1, EPHX1, MAPKAPK3, NR3C1, SMC3, NNAT, GTF2A1, KLF7, SEMA3D, MXD4, SAP30BP, H2AC11, RPL6, COPS8, TOX3, RIT1, NANOG, NDUFA5, EZH2, SDC1, NADSYN1, VIPR1, RRM2B, FGF17, PPP3CB, DNA2, GALNT10, FAM168A, CD9, CCDC137, ACTG1, AHI1, PIGC, MTAP, USP46, KCTD4, CA12, RPS11, SMARCB1, PSMD11, CDK6, TYR, PCYT2, CD70, VPS37B, MAGOHB, ZBTB43, EXOSC10, CLK4, BEX3, RPS17, FERMT2, NOP2, RFC2, ADCY4, TROAP, SEC22B, SOX9, IGFBP3, IFT54, CLDN10, BHLHE41, DHFR, BPTF, NDUFV1, SIPA1L1, PFN2, CELA3B, SUN2, ME1, SLC35B2, PCDH12, ITPRID2, HSD17B11, KCNC3, SPDEF, PPA2, EXOSC2, RCAN1, SQOR, NDC80, CXCL2, BRD3, LZTR1, ACTR3C, PODXL, CAVIN1, ZNF367, GHRHR, ABLIM3, PCDHA6, SUCLA2, GFRA1, TRIM55, METTL16, FGA, ROR1, CYP11B2, TGM2, HLA-DRB1, CENPF, ST6GAL1, HMGB2, TRIM11, PON2, PSD3, CLOCK, PDGFRA, POLR2B

Column: 41467_2024_45902_MOESM10_ESM.xlsx-Tab3_GSEA_GMT_Gene_Set-Unnamed_112
Genes (167): TCF4, SH3GL3, USP9X, SCN3B, SMAD7, MORF4L2, BRCA2, MEF2A, CELF2, RPS12, CXCL3, RNF149, PDCD4, XIRP1, JMJD6, SEMA7A, TUFT1, EHBP1L1, ADRA2A, CSDC2, SDF2L1, SNRPD3, NR2F1, PLA2G4A, TSPAN6, CER1, SOCS7, PRR7, SPOPL, SNX17, SLC39A4, GTPBP1, BORCS8-MEF2B, MID1IP1, SMC4, H3C15, FAF2, BORA, SLC47A1, TSPAN7, FGF13, H2BC21, GATAD2B, HOXB7, MBP, RNASEH2A, HIP1R, TMOD3, EIF3C, SDC4, HBEGF, PDK4, SCNN1B, HP1BP3, CREB3L1, CLDN16, OIP5, DHRS2, PDCD1, ILF3, MYC, PSMB4, COL4A6, GFRA1, STAG2, SNRPA1, INPP5B, ADAMTS1, CDK5R1, DNTT, DHX38, RASSF5, MAP3K10, TMEM140, CDCA7L, JARID2, CXCL10, SULT1A1, MYBL1, RAD52, RBM19, FES, HYAL1, KLF4, MYCL, ELMO1, SEC61G, AMER1, CTH, RUSC1, JAG1, CCDC138, MFAP2, UBQLN4, DHFR, DDIT4, LXN, EDIL3, PSMD7, TBC1D19, AFF3, KL, BMP2K, MAP2K3, ALDH3B1, FOXB1, FAM89A, SMARCB1, SMTN, TESC, PPARD, FARP1, TENT4A, NOG, CSN2, KIF26A, SULF2, CPNE4, CCNF, POLR2C, TNIK, IL10RA, OSBPL6, JAK2, SCRN1, DERL3, GOT2, GALNT2, SLC25A16, PPFIA4, PMM2, PPIF, STMN3, ELOVL2, KCND3, CTDP1, KIF9, MED24, BCL3, IGFBP5, EEF2, KNTC1, KLF6, PIGV, TNFAIP3, HACD1, TOMM70, GNAS, CLPTM1, FPR2, PAPSS1, RHOH, NOTCH2, EVI5, IKBKB, AURKA, F2R, CXCL12, KPNA2, SMC5, SNAP91, MOV10, ROR1, AKAP6, SLC16A8, ABCC5, KANK2

Column: 41467_2024_45902_MOESM10_ESM.xlsx-Tab3_GSEA_GMT_Gene_Set-Unnamed_113
Genes (178): DDX6, IKBKG, HS3ST2, SEPTIN6, AURKAIP1, UBE2S, BNC1, SEL1L, CD44, MSN, CLIP3, ABHD14A, EXOC2, MED27, EDEM2, LGALS3BP, PRDM5, KCNH2, NR2F2, BAIAP2, CDH16, SERP1, SMARCA5, CUL3, PRDM1, METRN, JUN, ITGB4, CDKN1A, ZNF746, SHOX, CHAC1, HSD11B2, ZNF549, DLAT, HRAS, RAD54L, PMS1, CDK1, DEK, ASF1B, STX7, TAS2R13, FAM171A2, EPB41, HS3ST3A1, CCNB1, MFAP4, BMP3, CETN1, PLEKHA5, ERV3-1, NCAPD3, RFX2, LOX, RXFP1, GPC4, INKA2, BACH1, FABP4, CDKN2D, TMEM169, CSF1, H2AC25, CYRIA, FST, MGARP, TP63, AANAT, TSFM, ZFYVE16, SOX11, PSMB5, ENTHD1, KCNN4, NCOA5, BPTF, ERBB4, FBXO38, IDUA, ANKRD2, IGFL1, HNRNPM, NDUFA12, CPA5, RPS13, SIPA1L2, BHLHE40, ZNF668, HOXD8, NSMAF, C1QTNF12, ERC1, SNAI2, ORC1, EYA2, PDP2, POLR2E, RAD51C, COL5A2, MCM3, ZNF41, CKB, PPM1F, STX1A, CXCL3, PRY, KAT6A, CLDN10, KTN1, NPAS1, STAT5A, MYCN, MAP3K11, HMOX1, ZNF707, CEACAM1, DNMT3B, SDC4, CD1C, DDT, ACYP2, DTX3L, BPGM, TFPI2, FHL1, DCP1A, CGB8, RBM8A, MIX23, PTPRD, CRIM1, KYNU, MAB21L2, KDSR, GNS, ADIRF, AGPAT5, SKP2, PTGR3, PTGES3, KRCC1, RARB, MMD, GLP1R, PLCB2, FAM174A, SERPINE1, TNFRSF12A, STC2, CA6, PSMD11, FAM216A, GTPBP8, RNF114, SLC37A4, SEC16A, ARHGAP18, CALCRL, CTPS1, HLA-DPA1, SRSF1, CSN3, ADCY6, TOMM34, ARTN, NOTCH3, TMEM187, RSPO3, ENDOG, RAB11FIP3, ZNF446, ZNF264, DLG1, PTBP2, ZNF827, SVIL, GJB3

Column: 41467_2024_45902_MOESM10_ESM.xlsx-Tab3_GSEA_GMT_Gene_Set-Unnamed_114
Genes (179): ENO3, SNTB1, DNAJC6, UBL3, KCTD20, ARIH1, ASXL1, PPM1H, TAP2, TMEM182, GOLGA2, HCLS1, S100A11, NUCKS1, ETFBKMT, PAIP1, MGAT1, HLF, PPP1R15A, NDUFS1, EPN2, SF3A2, NT5DC2, H2BC9, TGM2, NIPAL1, ACAT2, GUK1, FCAR, NUP85, HNRNPK, CEBPD, GJB4, LHX2, POLR3E, HSH2D, POLR2E, CFHR2, MMP3, C10orf71, OLR1, MGARP, NDUFA13, RPS2, PON2, CTNND2, CRISPLD2, IL1A, AJUBA, MED30, FIBCD1, GRAMD2B, ENO2, CLCN3, TNS3, PDCD1LG2, WDR26, PGPEP1, PSMC1, CEP57, TROAP, PRKAR1B, PPP2CA, CELSR3, COQ8A, CDC16, IL1B, STK32B, PTPRH, CECR2, PPP1R3B, MND1, CCSER2, ALDOA, AURKB, SEC24D, RUMY2, CENPU, LMNB2, CTR9, TLCD3A, ITGB4, CD9, NEDD4L, SLC16A2, TTN, MAP3K12, CUEDC1, PBK, ARL6IP1, HSD11B1L, MELTF, FPR3, PIGQ, EPHX1, PSAP, UGGT2, GPCPD1, NHLRC2, ATF6, LAMC2, WDR1, C1QTNF7, CYRIA, CRK, CAMTA1, ZNF629, VDAC3, NLRP1, PHF20, H2AC20, BRCA1, CBLL1, AKT2, CASP6, WNK1, ZNF875, RASA1, NOS1, TCF20, CCL19, BMP7, ATP6V1H, RAD51AP1, GNB1, KLHL28, SMPDL3B, FADS3, CDV3, RAN, JPT1, CHMP7, NTPCR, BYSL, CYB5A, AEBP1, BMP2, ZNF664, BAZ2B, FUCA2, ISOC2, DAPK1, MAPK14, SPTBN2, AUTS2, TWF1, RABGAP1L, CD1D, PTTG1IP, RPS14, CCDC59, SNRPB, CD24, SCRT1, ASF1B, MED18, CCN1, PSMA1, MT4, EGF, FGF19, STXBP6, NXT2, NPC2, TM7SF2, MYB, ADAMTSL3, CST11, EPB41L3, MYOF, KDM3A, FBN2, SAMD9L, RIMKLB, DKK1, FLNA, GADD45B, CENPM, RNF19B

Column: 41467_2024_45902_MOESM10_ESM.xlsx-Tab3_GSEA_GMT_Gene_Set-Unnamed_115
Genes (175): MAP3K13, DGUOK, PTEN, E2F2, MACF1, CGB8, FAM89A, RNF149, RP9, NSMAF, BCL2A1, SLC35F3, HMGB2, NEUROD2, WDR76, LAMA2, RBM17, HSF2BP, MRPL58, KHSRP, NR2F2, MAOA, LPXN, MRPL48, MRPL13, PRKCA, DAPP1, TST, CYP1B1, IPO11, HNF1A, NIPSNAP1, HNF1B, HLA-A, TPTE2, CYCS, GDF15, NDUFB2, CELF2, MRPL10, PSMA6, SLC7A11, PIWIL2, ZWILCH, TBC1D32, TNIP3, PLAAT1, H2AC8, TRIB3, OSBPL1A, TRA2B, ATP2A3, MMP24, CEBPG, GFRA2, GJB2, GTF3C2, SRD5A1, DNAJC21, PJA1, SCARA5, FOCAD, CSF1, LHFPL6, ANK1, MATCAP1, CEP170B, MNS1, NUDT4, DEPTOR, SLC16A1, MET, KRT14, ARHGAP10, LRPPRC, NR3C1, HSPB8, MRS2, RPS15, ZEB2, RBMS3, AKR1C1, PAG1, ATM, RASGRP1, PLK1, TNFAIP3, ONECUT2, CDC27, CCDC77, JUN, GADD45A, KIZ, ACTB, H2AZ1, GOLM1, ERAP2, PSMC6, RAD51C, TMEM135, ARMCX2, SCP2, FAM193A, APOBEC1, PHLDA1, CXCL8, TCF7, CTSD, ITGA8, SLCO5A1, CEP104, HOXA5, RCC1, SLC2A5, IL1RN, H2BC12, UBE2G1, RFPL3, BTG2, CYP2R1, EDN1, PTN, GFRA1, IL1B, TTK, ITGA7, CST4, CDYL2, ALG13, FASN, FECH, CFHR5, WWOX, FANCC, HMGN5, BRCA2, GPNMB, EYA2, PCSK5, FAM107B, BANF1, ADAM12, HYAL2, GLCE, SYVN1, NUP98, LNX2, CTR9, FAS, MED4, PPIH, SLC25A13, MYBL2, CENATAC, DPYD, MTIF2, H3-3A, CCNF, H2BC3, NDUFA2, ARHGEF17, PRKAB2, TRAK2, TNNT2, TANK, G6PC2, DNAI4, FAM241A, MLLT1, TPD52L1, ZMYND19, ATP5F1B, RPP38, GJB5, TGFBI

Column: 41467_2024_45902_MOESM10_ESM.xlsx-Tab3_GSEA_GMT_Gene_Set-Unnamed_116
Genes (170): AADAT, CACNG2, TRIM45, ICA1, TIA1, SRSF3, CDC42BPA, PKP3, CCNB1, CSNK2A1, GLMN, CA12, RAB23, MEGF10, MKNK2, BBX, WIPF1, ELAPOR2, IQCN, PIGF, HSP90B1, PPL, ATP2A1, SNTG1, CBX5, MFSD2A, COPB2, PPIL1, NDUFB1, GLIPR1, OSBPL1A, NFYA, TUBE1, IQGAP2, SCPEP1, MED8, CEACAM1, AHR, MTCL1, ACTN2, IL1R1, NYNRIN, DRC11, PSMG2, DENND2B, EFEMP2, RIDA, ETV5, PLPPR4, NFE2L3, MRPL35, GOLGA2, VPS25, DAD1, GRM3, SEC23B, CST5, BAZ2B, UFM1, SCARF1, MCUR1, SLC16A5, SNRPN, MME, HOXD11, CNTN2, SLC16A3, NCAPG, CHAT, SDHAF4, TENT2, HCN3, NUP210, MAPK10, CLIC3, FBN2, RPP25L, FERRY3, GJC2, SLC17A7, RASL10A, HTATIP2, IQGAP3, MYH3, GALK1, SKI, CTPS1, SPI1, PNMA6A, INHBB, AQP3, PLEK2, TCF7, EFCAB14, MMP16, ARID2, PRKCSH, BARX1, ERFE, SCARA3, EPHA2, GAS2L3, CRK, SCN9A, RPS15A, STEAP2, CAVIN2, LAMA3, TMEM45A, DKK2, PIP5K1B, HSPB8, CALB2, BRD4, CELSR2, ZFYVE26, GRN, ZNF559, POLL, TSR1, GPAT4, KIAA0319, TRIB3, FGF22, ENAH, SRSF11, CRYGD, JAKMIP1, MZF1, BANP, NID1, NDRG1, IL22RA1, CSF1R, IFIT2, TBX15, SULF1, PIMREG, SLC6A6, FLYWCH2, CYP26B1, DUSP14, FDX1, EED, MCRIP1, FLRT1, HAGH, CRYZL1, MEIS2, SNRPB2, MYC, FANCD2, KCNN3, ZNF117, FBP1, PRDX1, RAP2B, RAX, KGD4, ORAI2, RILPL2, FRY, CCND2, TUBB2A, BRMS1, MAP3K2, OSBPL3, NASP, MMP2, NEUROD6

Column: 41467_2024_45902_MOESM10_ESM.xlsx-Tab3_GSEA_GMT_Gene_Set-Unnamed_117
Genes (168): ELMO1, CAV2, MADD, KCTD7, PCDH9, PARD6G, ABHD6, MYF5, IRAK2, VAMP8, PGM2L1, HIVEP1, ARHGAP29, QTRT1, MMP16, ADAM23, IFRD1, FBXL5, PUF60, GLUD2, TSPAN1, IRS1, CST8, TCERG1, MAP4K5, ALG13, GMNN, MSI2, SORCS1, CSNK2B, MDFI, PPP1R15A, KCNA2, PHF20L1, COX7A1, KSR1, IL3RA, CBR4, ANPEP, SP1, TMEM132A, MAPRE3, GSN, CNNM4, WDR83, B4GALT1, RSL1D1, HMOX1, PPP2CB, RPA1, FAM53C, HS3ST3B1, IL18, ABCB11, LRRC45, KIF5C, SINHCAF, OLIG2, SPDL1, HEXA, NFE2L2, ALG1, FAM43A, TBC1D4, ARHGEF12, TFCP2L1, FLVCR2, INHBA, CERS1, IL1R2, JPT1, FDFT1, MARCKSL1, CHRNA6, MLF2, RNF43, COQ6, CCNG1, KDM7A, PRNP, PSMD6, AURKB, PAPSS2, ICAM5, BAP1, MARCHF3, SH2D1A, H1-0, HADHA, MXD3, PRCP, SMAD5, RASSF2, NKX2-2, EZR, HSPE1, TRPC5, CALD1, LUC7L, CEACAM5, CDH24, SLCO4A1, SCG5, HNRNPDL, CD151, HDLBP, ARHGEF10, SRRM4, FCER1G, BRD8, SERPINE1, TMSB10, PAQR7, TGM1, SERPINB5, SLC19A1, UGCG, AP1G2, SERPINB1, TIMM17B, COL18A1, FAM171B, RPL27A, GSTM2, BIRC5, RPS16, TRIB1, SUPV3L1, FARSA, IDH1, DKK1, RHOB, DSC2, CYP27C1, MAP3K3, INSIG2, TFAP4, GADD45A, DBT, TRIM2, SORBS1, IGFBP5, CTSC, SCD, CELF1, MAFF, ATP11C, ROCK1, AMD1, CENPN, MAPRE1, KMO, PARP8, STEAP3, DBR1, PTK7, GNPNAT1, HTRA3, TGFBR1, DLL1, ZNF638, NDUFB6, RFC1, ZBTB20, CLN8, DCST2, KLF4, DAG1

Column: 41467_2024_45902_MOESM10_ESM.xlsx-Tab3_GSEA_GMT_Gene_Set-Unnamed_118
Genes (170): RTN4, IGF2, HOXB9, GPC5, SLC1A1, YTHDC2, TFAM, AQP8, OCA2, SACK1H, SLC5A2, CELF4, TACC3, NKTR, SCGB1D1, RAB12, STAP2, MFSD6, SDC3, TTLL7, EGR1, NUAK1, CENPL, LRAT, NUP155, IMPA2, RCVRN, LOX, TSC22D2, CDC7, CPM, DCAF5, IL10, SNAI2, BARD1, OLIG2, BLM, CSNK1E, STMN3, NAV3, ADAM10, SRSF5, STAM2, POLD2, MAP3K4, ITM2A, RFC4, PCDH11Y, TTR, CLIC4, PIM1, GPS1, MZT1, DEAF1, WLS, PTTG1, CCR3, NCAM1, MTHFD2, GOLM1, OXT, AMELX, USP16, ATF3, CCHCR1, MOXD1, CPA4, PCNA, P3H1, TXNIP, JMJD7-PLA2G4B, EXTL3, NRG1, CHRNB3, STC1, ITGB4, PROC, MFAP2, PTER, ATP6V1C1, TMEM200C, FBXO9, CUL9, ID1, SLC12A8, SMC6, PRORP, HNRNPA3, NDC80, GINS4, NFE2L3, FAM120A, IL1A, FCGRT, SPINDOC, ASF1B, PAQR8, CACNB1, XPO4, FMNL2, EP300, OPTN, KIF1B, PLD5, FAM43B, SLC29A1, NR4A3, HS6ST2, SMC3, VWA5A, TGFBR3, SMAD2, DCAF6, ATP5F1C, HUS1, FGFBP3, CIBAR1, CHST8, MOV10, RPA2, BGN, IFI27, NPM1, CBX1, PALLD, POLR3G, KISS1R, FASTKD2, DENND6B, CRYAB, DCTN5, RCAN2, POPDC1, UBA2, CDCP1, PPP2R2A, ANKRD17, PPP1R2, FGFR4, PTPN12, PPP1R14B, CST9, RCHY1, HGF, NELL1, GULP1, MARCKS, CERS4, F2RL1, POMT2, BRF1, SNF8, BEX4, SUV39H1, KLHL24, TMEM121, SDF2L1, SPP1, DNA2, SLC33A1, RPS17, IGFBP7, TUBB2A, HELLS, TNFRSF11A, MPG, NNMT, IL1RAP, ADCY8, FBLN5

Column: 41467_2024_45902_MOESM10_ESM.xlsx-Tab3_GSEA_GMT_Gene_Set-Unnamed_119
Genes (168): CBX8, JUN, TICAM2, TREX1, FIGNL1, PPIC, GSTZ1, RRM1, OXNAD1, SIX2, PAIP1, MAP2K4, AKAP12, LXN, ATXN1, NIN, DIS3L, CGGBP1, RBFA, DNER, CHRNA10, PGF, PROS1, FBXO6, SERPINB2, CIAO2B, BCAR1, MAP3K5, PPM1G, MRPL11, FCN1, PDE1C, ATPAF1, STS, CDK1, FGFR2, PROSER2, CST9L, GDNF, LRATD1, GPR65, SCML1, FBXO45, OPA3, MAOB, RPS18, FAM81A, ELF1, TNFRSF17, DGKI, NBN, PSMD9, ARL14, IFNAR1, SACK1G, RPL10A, REPIN1, TMEM131L, STAT1, C4BPA, CD22, TMEM50B, CASK, RASGRP3, ATF3, MGAT1, SLC35A2, IFIT1, LAMC1, MAF, IGF1R, CDKAL1, KCND1, KLHL9, PPP1R15A, SNRNP70, LGALS4, SRPK3, LAMA5, CES3, UNG, EBP, VGLL3, N4BP2L2, H4C4, PRKCZ, GOT1, ABAT, DUT, TMEM125, SLC16A2, MICAL1, KHDRBS3, GTSE1, IGSF21, MCHR1, C11orf58, ELOVL6, CENPF, RAP1GAP, IL1A, RNF6, SLC6A6, TPM1, TYRP1, IRF1, MCAM, HMGA1, GRIN2C, HOXB3, CHMP1A, KITLG, UBA1, ST8SIA1, UQCRC1, DDB1, DCHS2, PPP6R3, GPR146, MYD88, PIGB, STC1, PCBP4, ANXA10, TGFA, DDIAS, PFDN1, DSCC1, FDXR, LDAH, PAX6, TSPAN8, SLC43A1, FKBP7, HBP1, ZDHHC16, JAG1, IFITM1, GLI2, MAST4, DOK1, ABCG1, FGFR4, BRIP1, MLIP, FAM120C, NFE2L3, PPIF, KLF4, CLCA1, CCND2, VEGFC, HMGN2, IGBP1, GLG1, IMPG2, PARP10, OSBPL1A, DLC1, NMT1, PTK2B, STRA6, MRGPRF, NEXMIF, JCAD, STAT3, SYNGR2, NR1D1
